Gene lists read by software from the paper's tables and supplementary files (Rummagene). Names were converted to human gene symbols, whatever the organism studied; row order is not kept.

Genes (1084): A2M, AARD, ABCA12, ABCA8, ABCC2, ABCG8, ABTB3, ACAN, ACSM5, ACTN2, ADAM21, ADAM22, ADAM23, ADAM29, ADAM30, ADAMTS18, ADARB1, ADAT1, ADCK2, ADCY6, ADCY8, ADGRB1, ADGRG4, ADHFE1, ADPRM, ADRB1, AFF2, AFF3, AGBL1, AGBL5, AGO2, AGO4, AHR, AHRR, AHSG, AICDA, AIMP2, AK9, AKAP3, AKAP9, ALDH2, ALMS1, ALPP, AMER1, AMPD3, ANK2, ANKLE2, ANKMY1, ANKRD11, ANKRD27, ANKRD50, ANKS1B, ANO5, AOPEP, AP1M2, AP1S1, APC, APCDD1L, ARFGEF1, ARHGAP10, ARHGAP21, ARHGAP25, ARHGAP5, ARHGEF39, ARID2, ARL2, ARMCX5, ARRDC4, ASAP1, ASB12, ASB15, ASB16, ASGR1, ASPH, ASPM, ATOSB, ATP13A4, ATRX, AUH, AXIN1, B4GALT4, B4GALT5, BAZ1A, BCL11B, BIRC6, BLOC1S2, BMPR1A, BNC2, BOLA1, BPIFB6, BRAF, BRCA1, BRD9, BRIP1, BRME1, BRPF1, BSDC1, BTN3A3, C11orf91, C14orf180, C16orf89, C18orf63, C1GALT1C1, C2orf78, C2orf81, C3, C3orf18, C4orf33, CA10, CA3, CABIN1, CACNA1B, CACNA1S, CACNG4, CADPS, CALCR, CAMK2G, CAMSAP3, CAPN2, CASKIN2, CATSPERB, CBFA2T2, CBX8, CCDC122, CCDC13, CCDC141, CCDC18, CCDC186, CCDC40, CCDC54, CCDC57, CCDC60, CCDC87, CCDC88A, CD200, CD84, CDA, CDCA7, CDH16, CDH23, CDH26, CDHR1, CDHR2, CDHR3, CDK12, CDK5RAP2, CDON, CEACAM20, CELF2, CELSR2, CENPT, CEP112, CEP120, CEP126, CEP131, CEP290, CEP295, CEP63, CEP89, CERS3, CFAP251, CFAP410, CFAP47, CFHR1, CHGB, CHI3L2, CHL1, CHMP7, CHPT1, CHRDL1, CHTF8, CIB4, CIDEA, CIMAP2, CKAP5, CLASP1, CLEC1A, CLIP1, CLN3, CLSTN2, CNOT11, CNTN2, CNTNAP2, CNTRL, COL11A1, COL12A1, COL18A1, COL22A1, COL3A1, COL5A3, COL6A3, COL6A5, COL7A1, COLGALT1, COX11, CPLX4, CPPED1, CPZ, CR1, CRAMP1, CREB3L3, CRNKL1, CRY2, CSF3R, CSMD2, CSMD3, CSPP1, CSTF2T, CTNNA1, CTSB, CTSL, CTTNBP2, CUBN, CXCR1, CYP11B1, CYP2E1, CYP4F2, DACH1, DBI, DBR1, DBT, DCAF16, DCC, DCK, DCUN1D2, DDX11, DDX18, DDX23, DDX25, DENND3, DEUP1, DGCR6, DGKE, DHTKD1, DHX29, DHX36, DHX9, DIP2B, DIPK1C, DIS3, DLEU7, DLX2, DMGDH, DNAH17, DNAH2, DNAH7, DNAH8, DNAH9, DNAI7, DNAJC13, DNAJC14, DOCK10, DOCK11, DOCK7, DOCK8, DOCK9, DOP1B, DPCD, DPP4, DPY19L1, DSE, DSPP, DZANK1, ECE1, EDEM3, EFCAB11, EFL1, EGR1, EHBP1, EIF2AK3, ELF1, ELP1, EMC3, EML6, ENO3, ENPEP, ENTREP1, EP400, EPB41L2, EPG5, EPHX1, ERICH6, ESM1, ESR1, ETS2, EXO1, EXOC6, EXPH5, EYA3, EZH2, F5, FAM124A, FAM187A, FAM193B, FAM194C, FAM3D, FAM47C, FAM81B, FANCA, FAS, FASTKD1, FAT1, FAT3, FBXL2, FBXL6, FBXO2, FBXO5, FCGBP, FDXACB1, FER1L6, FGFBP3, FGFRL1, FIGNL1, FITM1, FLG, FMNL1, FNDC1, FOXA2, FRMD1, FRMPD3, FRYL, FSD2, FSHR, FSIP2, FTSJ3, FYCO1, FYRD1, GAL3ST2, GALNT8, GARIN4, GASK1A, GATAD1, GBF1, GBP6, GFY, GIMAP8, GIT2, GJB7, GLI1, GLRA2, GLYAT, GLYATL3, GNAQ, GNAT3, GNB1L, GOLGA3, GOLGA4, GOLGB1, GPATCH2, GPR146, GPR174, GREB1, GRIK1, GRIK5, GRIN1, GRIP1, GRK6, GRM6, GSDMB, GTF3C1, GYG2, H4C2, HAUS1, HEATR3, HECTD3, HECW2, HEMGN, HEPACAM2, HERC1, HERC2, HES4, HGFAC, HINFP, HIPK3, HNRNPLL, HNRNPR, HOATZ, HOMEZ, HOXA1, HOXB7, HOXD11, HPCAL1, HPDL, HPS4, HRCT1, HRH2, HRNR, HSP90B1, HSPA2, HSPH1, HTR7, HYDIN, HYOU1, ICA1L, ICOSLG, IFI16, IFNAR1, IFT140, IFT54, IGFBPL1, IGSF10, IGSF11, IGSF3, IGSF5, IL10, IL2RA, IL2RB, IL33, INMT, IQGAP3, ITGAX, ITGB1, ITPR1, ITPR2, ITPRID1, ITPRID2, IZUMO1R, KANK1, KANSL1, KAT6B, KAZALD1, KBTBD12, KCNC1, KCNH6, KCNH7, KCNK12, KCNK17, KCNMB3, KCNRG, KCTD16, KCTD3, KDM4E, KDM6A, KEL, KIAA0408, KIAA1755, KIF16B, KIF17, KIF1B, KIF2C, KIF7, KIT, KLHDC7A, KLHL6, KLK6, KMT2B, KMT2C, KPLCE, KRI1, KRT18, KRT81, KRTAP10-7, KRTAP15-1, KRTAP5-10, L3HYPDH, LAMA1, LAMA2, LAMB4, LAMC1, LARS1, LCOR, LILRB4, LIPF, LIPJ, LMF1, LMTK1, LONRF2, LOXL3, LPIN1, LRFN3, LRIG1, LRP1, LRP1B, LRRC4, LRRC61, LRRC63, LRRD1, LRRFIP2, LRRIQ1, LRRIQ3, LRRIQ4, LRRK2, LRRTM3, LRTM3, LYRM4, MAGEC1, MAGED2, MAGEF1, MALRD1, MAMDC2, MAN1B1, MAN2A2, MAN2C1, MAP10, MAP3K12, MAP3K19, MAPKBP1, MC5R, MCOLN2, MDN1, MECOM, MED13, MED15, MEFV, MEGF10, MELK, MEOX2, METTL25, MGAM2, MIA2, MICAL3, MICU2, MIIP, MINDY4, MKI67, MKRN2OS, MLC1, MMP8, MNT, MOB3C, MOCOS, MORC1, MORC2, MPL, MRAP2, MRC2, MRGPRX4, MRO, MRPL18, MS4A12, MSS51, MT1A, MTA3, MTBP, MTCL2, MTFR2, MTRR, MTSS1, MTTP, MTUS1, MUC16, MUC2, MUC3A, MUC6, MUSK, MYBBP1A, MYBPC2, MYH11, MYH13, MYH14, MYLK, MYO15A, MYO19, MYO7B, MYOCD, N4BP2L2, NANOGNB, NAPRT, NBEAL2, NBPF10, NCAPG, NCAPG2, NCBP1, NCOA3, NCOR2, NCR2, NDST3, NDUFA11, NEB, NEBL, NECTIN3, NEFH, NEK1, NEK6, NET1, NEUROD4, NEUROG3, NFE2L2, NLRC5, NLRP11, NME4, NOL11, NOL8, NOLC1, NOP2, NOS1AP, NOTCH2, NOVA1, NOX3, NPAS2, NPHP4, NPTN, NPTX2, NRAP, NRDC, NRDE2, NSMCE2, NUBP2, NUCLEOLIN, NUDCD1, NUF2, NUP160, NUPR2, NWD1, NXPE4, NYNRIN, OAS1, OGFOD3, OIT3, OLAH, OPRM1, OR1K1, OR2AE1, OR2AK2, OR2G3, OR4A16, OR4D6, OR4K5, OR51I1, OR52W1, OR5C1, OR5H2, OR5K4, OR6C1, OR6C68, OR6C70, OR6K6, OR9A4, ORM2, OTOA, OTOG, OTOGL, OTOR, OVCH1, OVGP1, OXR1, P2RY2, PABIR3, PABPC1, PALM3, PAN2, PAPPA2, PAQR6, PARD3, PARP10, PARS2, PATJ, PC, PCBP3, PCDHA1, PCDHA6, PCDHB14, PCDHB16, PCDHB5, PCDHGA10, PCDHGA7, PCDHGC5, PCF11, PDCD7, PDE11A, PDE5A, PDGFRB, PEX14, PGGT1B, PHACTR2, PHC3, PHKA1, PHKB, PHLDB3, PHRF1, PIEZO1, PIGB, PIGG, PIGR, PIK3R2, PILRA, PIR, PITHD1, PITRM1, PITX1, PIWIL1, PKDREJ, PKHD1L1, PKMYT1, PLA2G2D, PLA2G4D, PLA2R1, PLB1, PLCZ1, PLEC, PLEKHF2, PLEKHG2, PLEKHH1, PLK5, PLPPR1, PLPPR2, POGZ, POLR2D, POLR3E, POM121L12, POMT1, POU2F1, PPFIBP1, PPFIBP2, PPM1B, PPM1F, PPM1J, PPP1R15A, PPP1R16A, PPP2R2D, PRAM1, PRB1, PRDM2, PRDM9, PREX2, PRF1, PRG4, PRH1, PRKAG2, PROCA1, PROSER2, PRPF3, PRR14L, PRRC2C, PRUNE2, PSD, PSMA1, PSMD9, PTCH2, PTH1R, PTPN13, PTPN14, PTPRB, PTPRC, PTPRK, PTPRO, PTPRS, PTPRZ1, PUM2, PWWP2B, PWWP3B, PYDC2, PYGO1, PYHIN1, R3HCC1L, R3HDM1, RAB11B, RAB11FIP1, RAB19, RAB3GAP1, RAB8B, RAD50, RAD51AP2, RALGPS2, RALYL, RAP1GAP, RASL12, RBBP6, RBBP8, RBFOX3, RC3H1, RDH8, RECQL4, RELCH, REM1, REXO1, RFX5, RGS10, RGS13, RGS17, RGS9, RGSL1, RIC1, RILP, RIN2, RLN3, RNASEH1, RNF122, RNF123, RNF13, RNF130, RNF146, RNF167, RNF26, RP1L1, RPE65, RPS19BP1, RPTOR, RSF1, RSPH4A, RTF2, RTL5, RXRG, RYR1, RYR2, RYR3, SACK1A, SACS, SARNP, SASH1, SCARF2, SCD5, SCFD2, SCN10A, SCN5A, SCRIB, SCYL2, SCYL3, SDAD1, SDK2, SEC23A, SEC31A, SEC63, SECISBP2L, SEMA3F, SEMA4B, SEMA6B, SEMA6D, SEMG2, SERPINB3, SETD9, SEZ6L2, SGCA, SGSH, SH2B3, SH3TC2, SHC3, SI, SIGLEC12, SIPA1L1, SKOR2, SLC12A4, SLC15A1, SLC17A8, SLC1A2, SLC22A16, SLC25A28, SLC25A32, SLC26A1, SLC29A3, SLC35F2, SLC38A10, SLC39A4, SLC39A6, SLC4A1AP, SLC4A2, SLC4A7, SLC5A2, SLC6A12, SLC9B2, SLFN12L, SLIT2, SLITRK2, SMARCC2, SNX31, SPAG5, SPARCL1, SPART, SPATA16, SPEN, SPHK2, SPHKAP, SPOUT1, SPTA1, SPTBN1, SPTBN2, SPTBN5, SPTLC2, SQLE, SREBF1, SRP72, SRSF6, SRSF7, STAB2, STARD9, SUMO3, SV2B, SVEP1, SVOP, SYNE1, SYNE3, SYNJ2, TACC2, TAF3, TARS3, TBC1D12, TBC1D2, TBC1D24, TBC1D5, TBC1D9, TBCK, TBP, TBX20, TBX22, TCEANC, TCHHL1, TECPR1, TEDC1, TENM4, TET1, TET2, TEX14, TEX15, TIAM2, TK2, TLE3, TM6SF2, TMCC1, TMCO6, TMEM106C, TMEM11, TMEM119, TMEM121B, TMEM132C, TMEM132D, TMEM151B, TMEM202, TMEM223, TMEM25, TMEM94, TMPO, TNC, TNFRSF19, TNFRSF1A, TNFSF10, TNFSF18, TNKS, TNR, TOM1, TOP2B, TOP3A, TOPBP1, TOR1A, TP53, TPM4, TRAF5, TRANK1, TRERF1, TRIM25, TRIM7, TRMT61B, TRMT9B, TRPM1, TRPM3, TSHZ2, TSKU, TSNARE1, TSNAXIP1, TSPOAP1, TTBK2, TTC21B, TTC28, TTC6, TTC7A, TTF1, TTN, TTYH2, UBA1, UBN2, UCN3, UGT2B17, UNC119B, UNC13B, UNC5C, UNC5D, UNC80, URB1, USH2A, USP19, USP29, USP31, USP34, USP36, USP54, VCPIP1, VEGFB, VEPH1, VEZT, VIL1, VN1R4, VPS13D, VSX1, VWA5B2, VWF, WDFY4, WDR25, WDR3, WDR64, WDR7, WDR75, WIPF2, WIZ, WNK2, WWC2, XKR5, XKR8, XPO7, XRCC2, YBX3, YEATS2, YPEL2, YTHDF2, ZBTB8A, ZCCHC17, ZCCHC3, ZCCHC8, ZDBF2, ZDHHC11, ZEB1, ZFP62, ZFP69B, ZFPM2, ZFR, ZFTRAF1, ZFYVE1, ZFYVE26, ZIC3, ZMIZ1, ZMYND8, ZNF106, ZNF12, ZNF142, ZNF175, ZNF182, ZNF202, ZNF223, ZNF227, ZNF233, ZNF235, ZNF292, ZNF304, ZNF317, ZNF318, ZNF331, ZNF337, ZNF345, ZNF358, ZNF382, ZNF385B, ZNF407, ZNF430, ZNF433, ZNF440, ZNF441, ZNF480, ZNF484, ZNF501, ZNF540, ZNF555, ZNF567, ZNF568, ZNF569, ZNF579, ZNF582, ZNF585A, ZNF589, ZNF596, ZNF627, ZNF638, ZNF654, ZNF675, ZNF683, ZNF709, ZNF765, ZNF766, ZNF772, ZNF778, ZNF787, ZNF790, ZNF804A, ZNF808, ZNF839, ZNF843, ZNF845, ZNF875, ZNFX1, ZNRF3, ZSCAN2, ZSCAN21, ZSWIM2, ZSWIM8, ZW10, ZXDB, ZYX
Column: crc-23-0277-s09.xlsx-Supplementary_Table_S2-Unnamed_19

Genes (299): ABCC2, ABTB3, ACSM5, ADARB1, ADCY6, ADGRG4, AGBL1, AGBL5, AGO4, AHRR, AKAP3, ALDH2, AMER1, ANKMY1, ANO5, AOPEP, ARFGEF1, ARID2, ARRDC4, ASB16, B4GALT5, BAZ1A, BIRC6, BLOC1S2, BOLA1, BRCA1, BRD9, BRIP1, C3, C3orf18, CA3, CADPS, CASKIN2, CATSPERB, CCDC18, CCDC54, CDA, CDCA7, CDH16, CDH23, CDHR3, CDK5RAP2, CELF2, CEP112, CEP131, CEP290, CEP295, CEP63, CHMP7, CHTF8, CLASP1, CLSTN2, COL3A1, COL6A5, COL7A1, COLGALT1, CPLX4, CPPED1, CR1, CRAMP1, CREB3L3, CRNKL1, CRY2, CTTNBP2, CXCR1, DACH1, DCK, DDX11, DDX18, DEUP1, DGCR6, DGKE, DIS3, DNAH7, DNAH9, DOCK8, DPCD, DSE, DSPP, ECE1, EDEM3, EGR1, EML6, ERICH6, ESM1, EXPH5, FAM81B, FER1L6, FOXA2, FRMD1, FYCO1, FYRD1, GALNT8, GARIN4, GFY, GIMAP8, GLYAT, GLYATL3, GPATCH2, GRIK1, GRIN1, GRK6, GRM6, GTF3C1, H4C2, HAUS1, HECTD3, HNRNPLL, HOXB7, HOXD11, HPS4, HRH2, HRNR, HSP90B1, HSPH1, HTR7, HYDIN, ICA1L, ICOSLG, IFT54, IGSF10, IGSF11, ITGAX, ITPRID1, ITPRID2, KANSL1, KCTD16, KDM6A, KIF1B, KLHL6, KRTAP5-10, LAMA1, LAMC1, LRRC4, LRTM3, MAN2A2, MED13, MEFV, METTL25, MLC1, MOB3C, MORC1, MORC2, MPL, MRPL18, MS4A12, MTCL2, MTTP, MYH13, MYLK, MYOCD, N4BP2L2, NANOGNB, NBEAL2, NDST3, NEBL, NECTIN3, NET1, NFE2L2, NOL8, NOS1AP, NOX3, NPHP4, NPTN, NSMCE2, NUCLEOLIN, NUDCD1, NWD1, OAS1, OGFOD3, OLAH, OR2G3, OR4K5, OVGP1, PAN2, PAPPA2, PAQR6, PARD3, PCDHA1, PCDHA6, PCDHB16, PDGFRB, PGGT1B, PHKA1, PHRF1, PIGR, PLA2R1, PLB1, PLCZ1, PLEC, PLEKHH1, POGZ, POM121L12, POU2F1, PPFIBP1, PPM1B, PPM1F, PRB1, PRDM2, PREX2, PROCA1, PRRC2C, PRUNE2, PSD, PTPRK, PUM2, PWWP3B, RAB8B, RAD50, RAD51AP2, RBBP6, RC3H1, RGS9, RGSL1, RIC1, RIN2, RNF122, RNF13, RNF130, RNF167, RP1L1, RSF1, RTF2, RXRG, RYR1, SACS, SCN10A, SCRIB, SCYL2, SEMA4B, SEMA6B, SH3TC2, SI, SLC25A28, SLC35F2, SLC4A1AP, SLC4A2, SLIT2, SPART, SPTBN2, SQLE, SREBF1, STARD9, SVEP1, SYNE3, SYNJ2, TBC1D12, TBC1D5, TCEANC, TECPR1, TK2, TM6SF2, TMCC1, TMEM132C, TMEM202, TMEM94, TNFSF10, TOP3A, TRERF1, TRIM25, TTC6, TTC7A, TTN, UBA1, UGT2B17, UNC13B, UNC5C, UNC5D, UNC80, USH2A, USP34, USP54, VEZT, VN1R4, WDFY4, WDR75, XKR8, YEATS2, YPEL2, YTHDF2, ZCCHC8, ZDBF2, ZDHHC11, ZFP69B, ZFYVE26, ZNF182, ZNF223, ZNF233, ZNF292, ZNF331, ZNF441, ZNF567, ZNF627, ZNF638, ZNFX1, ZNRF3, ZSWIM8, ZW10, ZXDB
Column: crc-23-0277-s12.xlsx-Supplementary_Table_S5-Unnamed_10

Genes (485): A2M, ABCA12, ABCG8, ACAN, ADAM21, ADAM22, ADAM23, ADAM29, ADAM30, ADAMTS18, ADAT1, ADCY8, ADHFE1, ADPRM, AFF2, AGO2, AHSG, AKAP9, ALMS1, ALPP, AMPD3, ANK2, ANKRD11, ANKRD27, ANKRD50, ANKS1B, AP1M2, AP1S1, ARHGAP10, ARHGAP25, ARHGAP5, ARHGEF39, ASAP1, ASB12, ASB15, ASPM, ATOSB, AUH, B4GALT4, BMPR1A, BPIFB6, BRAF, BRIP1, BRME1, BTN3A3, C16orf89, C1GALT1C1, C2orf78, C2orf81, C4orf33, CA10, CALCR, CAMK2G, CAPN2, CBX8, CCDC13, CCDC186, CCDC87, CD200, CDHR2, CDON, CEACAM20, CENPT, CEP120, CEP126, CEP89, CERS3, CFAP251, CFHR1, CHGB, CHI3L2, CHPT1, CIDEA, CIMAP2, CKAP5, CLEC1A, CLN3, CNOT11, CNTRL, COL11A1, COL22A1, COL5A3, COX11, CPZ, CRY2, CSF3R, CSMD2, CSMD3, CSPP1, CTNNA1, CTSB, CUBN, DACH1, DCAF16, DDX25, DENND3, DHX29, DHX36, DIP2B, DIPK1C, DLX2, DMGDH, DNAH17, DNAI7, DNAJC13, DNAJC14, DOCK10, DOCK7, DOCK9, DOP1B, DPY19L1, EDEM3, EFCAB11, EFL1, EHBP1, EIF2AK3, ELF1, ELP1, ENO3, ENPEP, ENTREP1, EPB41L2, EPG5, EPHX1, EXO1, EXOC6, EXPH5, EYA3, F5, FAM124A, FAM187A, FAM193B, FAM194C, FAM3D, FAS, FASTKD1, FAT1, FBXL2, FBXL6, FBXO2, FDXACB1, FITM1, FRYL, FSD2, FSIP2, FTSJ3, FYRD1, GASK1A, GATAD1, GBF1, GBP6, GJB7, GLI1, GLYATL3, GNAQ, GNB1L, GOLGA3, GOLGA4, GOLGB1, GREB1, HEATR3, HEPACAM2, HYOU1, IFI16, IFNAR1, IGSF5, IL2RA, IL2RB, INMT, ITPR1, ITPR2, IZUMO1R, KAT6B, KAZALD1, KBTBD12, KCNH6, KDM4E, KDM6A, KIAA0408, KIAA1755, KIF16B, KIF17, KIF2C, KIF7, KIT, KLHDC7A, KLK6, KMT2B, KMT2C, KPLCE, KRI1, KRTAP15-1, L3HYPDH, LAMA2, LAMB4, LARS1, LCOR, LIPF, LMF1, LONRF2, LPIN1, LRP1, LRP1B, LRRC61, LRRC63, LRRFIP2, LRRIQ1, LRRIQ3, LRRIQ4, LRRK2, LRTM3, MAGEC1, MAGED2, MALRD1, MAP10, MAP3K12, MAP3K19, MAPKBP1, MC5R, MDN1, MECOM, MELK, MIA2, MKI67, MKRN2OS, MMP8, MOCOS, MRAP2, MRC2, MRGPRX4, MT1A, MTA3, MTBP, MTRR, MTSS1, MTUS1, MUC16, MUC3A, MUSK, MYBBP1A, MYBPC2, MYH11, MYO15A, MYO19, MYO7B, NCAPG, NCAPG2, NCBP1, NCOA3, NCOR2, NDUFA11, NEB, NECTIN3, NEK1, NLRP11, NME4, NOL11, NOLC1, NOP2, NOVA1, NPTX2, NRAP, NRDC, NUBP2, NUF2, OAS1, OR2AE1, OR2AK2, OR4D6, OR51I1, OR52W1, OR5H2, OR5K4, OR6C1, OR6C68, OR6C70, OR6K6, OR9A4, OTOR, OVCH1, PARP10, PARS2, PATJ, PC, PCBP3, PCDHB14, PCDHB5, PCDHGA7, PCDHGC5, PCF11, PDE5A, PEX14, PHACTR2, PHC3, PIEZO1, PIGB, PIGG, PILRA, PITHD1, PITRM1, PITX1, PIWIL1, PKDREJ, PKHD1L1, PKMYT1, PLA2G2D, PLEC, PLEKHF2, PLEKHG2, PLPPR1, PLPPR2, POMT1, PPFIBP2, PPP1R15A, PPP2R2D, PRAM1, PRKAG2, PRR14L, PSMA1, PSMD9, PTH1R, PTPN13, PTPRC, PTPRS, PTPRZ1, PYDC2, PYGO1, R3HDM1, RAB19, RAB3GAP1, RASL12, RBBP8, RBFOX3, RDH8, RELCH, REM1, RFX5, RGS13, RGS17, RIC1, RILP, RNF123, RNF146, RNF26, RPE65, RPTOR, RSPH4A, RYR2, RYR3, SACK1A, SASH1, SCD5, SCFD2, SCYL3, SDAD1, SDK2, SECISBP2L, SEMA6D, SERPINB3, SETD9, SEZ6L2, SH2B3, SHC3, SIGLEC12, SLC12A4, SLC15A1, SLC22A16, SLC25A28, SLC26A1, SLC29A3, SLC4A7, SLC6A12, SLITRK2, SMARCC2, SNX31, SPARCL1, SPATA16, SPHK2, SPHKAP, SPOUT1, SPTA1, SPTBN1, SPTBN5, SRSF6, SRSF7, STARD9, SUMO3, SVOP, SYNE1, TACC2, TAF3, TBC1D2, TBC1D24, TBC1D9, TBCK, TBX22, TCHHL1, TEDC1, TENM4, TEX15, TIAM2, TMCO6, TMEM106C, TMEM11, TMEM119, TMEM132D, TMEM25, TMEM94, TNC, TNFRSF1A, TNFSF18, TNKS, TNR, TOM1, TOP2B, TOR1A, TP53, TRANK1, TRMT61B, TRMT9B, TRPM1, TRPM3, TSHZ2, TSNARE1, TSNAXIP1, TSPOAP1, TTF1, TTN, UCN3, UNC80, URB1, USP29, USP36, VCPIP1, VEPH1, VPS13D, VWA5B2, WDFY4, WDR25, WDR3, WIPF2, WNK2, WWC2, ZCCHC17, ZEB1, ZFP62, ZFTRAF1, ZFYVE1, ZIC3, ZMYND8, ZNF12, ZNF142, ZNF175, ZNF202, ZNF227, ZNF235, ZNF304, ZNF317, ZNF318, ZNF337, ZNF345, ZNF382, ZNF385B, ZNF407, ZNF430, ZNF440, ZNF484, ZNF501, ZNF568, ZNF569, ZNF585A, ZNF589, ZNF596, ZNF675, ZNF766, ZNF772, ZNF778, ZNF790, ZNF804A, ZNF839, ZNF843, ZNF875, ZSCAN2, ZSWIM2, ZYX
Column: crc-23-0277-s13.xlsx-Sheet1-Unnamed_10

Genes (140): ACTN2, AHR, AICDA, AIMP2, AK9, AMPD3, APC, ARMCX5, AUH, BNC2, BSDC1, C2orf78, CACNA1B, CACNA1S, CACNG4, CAMSAP3, CBFA2T2, CCDC40, CDH26, CDK12, CHL1, CNTN2, CNTNAP2, CYP2E1, DDX23, DENND3, DHTKD1, DHX9, DLEU7, DNAH8, DOCK11, DPP4, DZANK1, ESR1, ETS2, EZH2, FAT3, FLG, GAL3ST2, GIT2, GLRA2, GNAT3, GPR174, GREB1, GSDMB, HECW2, HPCAL1, HSPA2, IFT140, IGSF3, IQGAP3, ITGAX, KANK1, KCNH7, KCNK17, KEL, LOXL3, LRIG1, LRRD1, LRRTM3, LYRM4, MALRD1, MAMDC2, MAN1B1, MAN2C1, MAP3K12, MCOLN2, MEOX2, MGAM2, MICAL3, MICU2, MSS51, MTFR2, MUC16, MYH11, MYO7B, NEK6, NPAS2, NRDE2, NYNRIN, OIT3, OPRM1, OR1K1, OR4A16, OR5C1, ORM2, OTOG, OXR1, PABIR3, PCDHGA10, PHKB, PHLDB3, POLR3E, PRF1, PRG4, PRPF3, PTCH2, PYDC2, RAB11B, RAB11FIP1, RAB8B, RALGPS2, RAP1GAP, RECQL4, RPS19BP1, SCN5A, SEC23A, SEC31A, SEMA3F, SGCA, SGSH, SLC17A8, SLC38A10, SLC9B2, SPAG5, SPEN, SPTLC2, STAB2, SV2B, TEX14, TNR, TOPBP1, TP53, TRAF5, USP19, USP31, VIL1, VWF, WDR7, XKR5, ZCCHC3, ZDBF2, ZEB1, ZFPM2, ZFR, ZNF407, ZNF433, ZNF582, ZNF787, ZSCAN21
Column: crc-23-0277-s14.xlsx-Sheet1-Unnamed_10

Genes (25): APC, BMPR1A, BRCA1, BRCA2, MEN1, MLH1, MSH2, MSH6, MUTYH, NF2, PMS2, PTEN, RB1, RET, SDHAF2, SDHB, SDHC, SDHD, SMAD4, STK11, TP53, TSC1, TSC2, VHL, WT1
Column: crc-23-0277-s15.xlsx-Sheet1-Supplementary_Table_S8_Germline_sequencing_gene_list

Genes (19): ATM, BRCA1, BRCA2, BRIP1, CDH1, CHEK2, EPCAM, MLH1, MSH2, MSH6, NBN, NF1, PALB2, PMS2, PTEN, RAD51C, RAD51D, STK11, TP53
Column: crc-23-0277-s15.xlsx-Sheet1-Unnamed_1

Paper: PMC10865976
